Paper: PMC11740341
Source: Rummagene, which extracts columns of genes from supplementary tables. Genes are given as human symbols even where the study used another organism, and not in the table's order.

Column: 12938_2025_Article_1335.nxml-Table_1-International_code_abbreviation; 12938_2025_Article_1335.nxml-Table_3-Meridian_pathway_code
Genes (5): BCAM PC SI TGM1 TH
